Paper: PMC11555837
Gene lists read by software from the paper's tables and supplementary files (Rummagene). Names were converted to human gene symbols, whatever the organism studied; row order is not kept.

Column: 12885_2024_13146_MOESM1_ESM.docx-6-gene_symbol
Genes (13): CDCA8, RRP12, CCT5, DDX1, CCT4, HRG, PPP1CB, HDAC2, SMG5, RAD54B, NOL10, FOXD2, HDAC1
